Paper: PMC10612387
Source: Rummagene, which extracts columns of genes from supplementary tables. Genes are given as human symbols even where the study used another organism, and not in the table's order.

Column: 13395_2023_Article_326.nxml--UCSC_Name
Caption: Regional analysis identified DMRs associated with HOMA2-IR and HbA1c (Table **4**)  HOMA2-IR-associated DMRs and overlapping genes (Stouffer < 0.05) in skeletal muscle myoblast cells from elderly individualsHOXA-AS2, HOXA3TBX1NR2F2CTD-2562J15.6ERBB4ATP11ACD109
Genes (21): APP CDH23 CELSR1 CENPV ERI3 FAM53B GPANK1 JCAD MAP3K7CL MED9 PDLIM3 PLAG1 PRKN PTPN14 RBM19 RNF8 SCCPDH SEMA4G SGCD STAM2 UGGT2

Column: 13395_2023_Article_326.nxml--Overlapping_genes; 13395_2023_326_MOESM2_ESM.xlsx-Tab_24-Unnamed_12
Genes (5): ATP11A CD109 ERBB4 NR2F2 TBX1

Column: 13395_2023_326_MOESM2_ESM.xlsx-Tab_1-Unnamed_7
Caption: were 38 differentially methylated CpGs (dmCpGs) significantly (FDR < 0.05) associated with HOMA2-IR (Fig. **1**)  Additional file 2: Supplementary Table 1. List of HOMA2-IR dmCpGs. Supplementary Table 2. Top 20 GO and KEGG terms associated with the HOMA2-IR networks. Supplementary Table 3. IPA Networks from top 100 dmCpG associated genes with HOMA2-IR. Supplementary Table 4. IPA upstream regulators from top 100 dmCpG associated genes with HOMA2-IR. Supplementary Table 5. List of HOMA2-IR dmCpGs after adjustment for BMI. Supplementary Table 6. Top 20 GO and KEGG terms associated with the HOMA2-IR networks after adjustment for BMI. Supplementary Table 7. List of HOMA2-IR associated dmCpGs after adjustment for ALMi. Supplementary Table 8. List of HOMA2-IR associated dmCpGs after adjustment for grip strength. Supplementary Table 9. List of HOMA2-IR associated dmCpGs after adjustment for gait speed. Supplementary Table 10. Top 20 GO and KEGG terms associated with the HOMA2-IR networks after adjustment for ALMi. Supplementary Table 11. Top 20 GO and KEGG terms associated with the HOMA2-IR networks after adjustment for grip strength. Supplementary Table 12. Top 20 GO and KEGG terms associated with the HOMA2-IR networks after adjustment for gait speed. Supplementary Table 13. List of HbA1C associated dmCpGs. Supplementary Table 14. Common Overlapping dmCpGs. Supplementary Table 15. List of fasting HbA1c associated dmCpGs after adjustment for BMI. Supplementary Table 16. List of hbA1c associated dmCpGs after adjustment for ALMi. Supplementary Table 17. List of hbA1c associated dmCpGs after adjustment for grip strength. Supplementary Table 18. List of hbA1c associated dmCpGs after adjustment for gait speed. Supplementary Table 19. Top 20 GO and KEGG terms associated with the HbA1c networks. Supplementary Table 20. Top 20 GO and KEGG terms associated with the HbA1c networks after adjustment for BMI. Supplementary Table 21. Top 20 GO and KEGG terms associated with the hbA1c networks after adjustment for ALMi. Supplementary Table 22. Top 20 GO and KEGG terms associated with the hbA1c networks after adjustment for grip strength. Supplementary Table 23. Top 20 GO and KEGG terms associated with the hbA1c networks after adjustment for gait speed. Supplementary Table 24. HOMA2-IR asscoiated differentially methylated regions. Supplementary Table 25. Hba1c asscoiated differentially methylated regions. Supplementary Table 26. HOMA2-IR asscoiated differentially methylated regions adjusted for BMI. Supplementary Table 27. HOMA2-IR asscoiated differentially methylated regions after adjustment for grip strength. Supplementary Table 28. HOMA2-IR asscoiated differentially methylated regions after adjustment for gait speed. Supplementary Table 29. HOMA2-IR asscoiated differentially methylated regions after adjustment for ALMi. Supplementary Table 30. HbA1c asscoiated differentially methylated regions after adjustment for BMI. Supplementary Table 31. HbA1c asscoiated differe [...]
Genes (300): ABCC12 ABCF3 ABO ABR ACACA ACAN ACSS1 ACY1 ADAM12 ADAMTS12 ADAMTS19 ADSS1 AGBL1 AGBL4 AHR AKAP9 ANKH ANKLE1 ANKRD11 ANKRD44 ANO6 APBB2 APP ARHGEF17 ARHGEF28 ARK2C ARRB1 ART5 ASAP1 ASAP2 ASIC2 ATP11A ATP1A1 ATP5ME ATXN7L3 BICC1 BMPER BRD7 BTBD3 C12orf56 C1QL1 C1orf159 C1orf74 C2CD2L C5 CACNA1G CACNA1H CALR CARD6 CCDC141 CCDC61 CCDC81 CCDC82 CCSER1 CDH16 CDH23 CDH4 CDK2AP2 CDKAL1 CDS2 CELSR1 CENATAC CENPV CFAP90 CHSY3 CLEC16A CLTCL1 COG5 COL16A1 CRACD CSMD2 CSNK1A1 CYP19A1 DBNL DDX24 DGCR2 DIDO1 DLG2 DLGAP1 DNAH1 DNAH6 DNAJC17 DNAJC22 DSCAM DUSP12 EFR3A EGFLAM EIF3L ELFN1 ENTPD4 EPB41L1 ERBB3 ERBB4 ERI3 EYA2 FAM110D FAM20C FAM241A FAM53B FAR1 FAT1 FILIP1L FNTA FOXH1 FOXK1 GABBR1 GAK GALE GCLC GDF6 GET3 GGA1 GLB1L2 GLI2 GLI4 GLS2 GNAL GNAS GNG12 GOLGA3 GPANK1 GPR108 GPX2 GZMA H1-7 HADH HARS1 HIPK3 HMCN1 HNRNPK HOXD10 HS6ST3 HTRA1 IGF2BP2 IHH IL12RB1 IL17B INPP4A INPP5A INS-IGF2 INSR IQSEC3 IRS1 JCAD KALRN KCNAB1 KCNIP1 KCNMA1 KCNU1 KCTD19 KIAA1549 KIF13A KIF21A KIF26B KIRREL3 KRI1 LAMA5 LENEP LEPR LIG3 LIMK2 LMO7 LPCAT2 LRPPRC LRRC27 MACROD2 MAD1L1 MAP3K7CL MAPK8IP3 MCU MED9 MEGF8 MEIS1 MFSD6 MMP2 MOXD1 MPRIP MRI1 MST1R MTUS2 MYT1L NACC1 NCAPG2 NCOA6 NDE1 NDFIP1 NEU4 NKAIN3 NOTCH1 NR2F2 NRROS OCLN OPCML OR9G4 OSBPL2 OTOF PBRM1 PDE9A PDLIM3 PDLIM4 PEAK1 PECAM1 PIK3CB PLAG1 PLOD1 PLPP4 PLPPR4 PLVAP PPFIBP2 PRDM16 PRKAB1 PRKAR1B PRKN PSMD11 PTGDR2 PTPN14 PTPRN2 PXK RAB11FIP4 RAC1 RASGEF1C RASSF3 RBM19 RBPMS2 RECK RFX8 RFXANK RNF185 RNF8 ROR2 RPS27 RPS6KA2 RPUSD4 RRP12 RXFP1 RYR2 SACS SAMD3 SBK1 SCAND3 SCCPDH SDC2 SEC14L1 SEC61G SEMA4G SERPINB5 SGCD SGF29 SIRAL2 SLBP SLC13A2 SLC17A4 SLC1A7 SLC25A21 SLC35F3 SLC5A8 SLC61A1 SLCO5A1 SLIRP SMOC2 SNX24 SOCS1 SORBS2 SPECC1 STAG1 STAM2 SUGCT SYTL2 SYVN1 SZRD1 TBC1D14 TCEA1 THAP3 TLDC2 TMEM210 TNFAIP3 TNFSF11 TNRC6B TRIM34 TRIM66 TRIQK TSHZ2 TSSC4 TTC7A TTYH2 TULP3 TULP4 UGGT2 USP45 VIPR1 VWCE WDR49 XRCC5 ZAP70 ZBTB38 ZDHHC16 ZGLP1 ZNF423 ZNF804A ZSCAN25

Column: 13395_2023_326_MOESM2_ESM.xlsx-Tab_5-Unnamed_7
Genes (282): ABCG1 ABLIM2 ACAN ACOT6 ACSF3 ADAMTS12 ADAMTS13 ADAMTS19 ADGRB2 ADSS1 AGA AGBL4 AGXT2 AICDA ANKH ANO6 APBB2 APP ARHGEF17 ARHGEF25 ARHGEF28 ARID1B ARPC2 ARPP21 ART5 ASAP2 ATP11A ATP6V0D1 AUTS2 B3GAT1 B3GNT7 BAZ1B BICC1 BMPER BNC1 BORCS5 C1QTNF1 CACNA1I CALR CATIP CCDC141 CCDC57 CCDC61 CCSER1 CDH16 CDH23 CDH4 CDS2 CEACAM20 CENPV CHSY3 CIZ1 CLEC16A CLTCL1 COG5 COX15 CRPPA CSMD3 CST9 CTC1 CTHRC1 CTNNA2 CYP19A1 DBNL DCBLD2 DGCR2 DIDO1 DLG2 DLGAP1 DNAAF11 DNAH1 DNAH17 DNAL1 DNER DNMBP DUSP6 DUSP8 EGFLAM ELAVL4 EMID1 EPS8L2 ERBB4 ERI3 EYA2 EYA4 FAM53B FAM89B FBN1 FBXO34 FNTA FOXK1 FRMD4A GABBR1 GCLC GCSAML GLS2 GNAL GNAS GNGT2 GPANK1 GPX2 GRB2 GRID1 GRM8 GSS GSTO2 GULP1 GZMA HIP1 HIPK3 HOXA3 HOXD10 HPCAL1 HSPA12B IFFO1 IGF2BP2 IL17B IL21R INPP5A INS-IGF2 INSR IRAG1 IRS1 JCAD JPH3 KANSL2 KCNAB1 KCNE1 KCNMA1 KCNN4 KCNU1 KCTD19 KIAA1549 KL KLHDC4 KRI1 LARGE2 LCE6A LEPR LIMK2 LMO7 LONRF2 LPO LRFN2 LRP2 LRPAP1 MACROD1 MAP3K7CL MAP4K4 MAPK8IP3 MARK2 MBD3 MBNL2 MCC MED9 MEGF8 MFN2 MIB2 MMP2 MOBP MOXD1 MST1R MUC5B MYT1L NBR1 NEDD4L NEK1 NEU4 NFATC1 NKAIN3 NQO2 NUCB2 NUP93 OCLN OSGIN2 OTOF PDLIM3 PFDN6 PIK3CB PKD1L2 PLAG1 PLBD2 PLCH2 PLEKHG6 PLOD1 PPFIBP2 PPP2CA PRDM16 PRKAR1B PRKN PTGDR2 PTPN14 PTPRN2 PTPRT RAB11FIP4 RALA RAPH1 RBFOX3 RBM19 RBM26 REC114 RFX8 RFXANK RGS3 RINL RNF185 RNF38 RNF8 RPTOR RPUSD1 RRP12 RYR2 S100A16 SAE1 SAMD13 SAMD4A SBK1 SCAND3 SCCPDH SCN3A SCYL2 SDC2 SEC14L1 SEC61G SEMA4G SGCD SGF29 SGSM2 SHANK2 SIRAL2 SLBP SLC1A2 SLC5A1 SLC61A1 SLC7A4 SLFN12L SPATA13 SSR3 ST7 STAM2 STARD13 SUGCT SYNPO2 SYTL1 SYVN1 TAPT1 TBX6 TENM4 THRB TLL1 TLR2 TMEM132B TMEM181 TNFAIP3 TNRC6B TPPP3 TRIM31 TRPM1 TRPV6 TTC7B TTC8 TULP3 TVP23A UBE2G1 UBE2T UGGT2 UHRF1 UNC79 UNKL USP45 VIPR1 VWCE WDFY2 WDR27 WNT16 WRAP73 WTIP ZC3H3 ZC3H8 ZMIZ2 ZNF417 ZNF621

Column: 13395_2023_326_MOESM2_ESM.xlsx-Tab_7-Unnamed_7
Genes (288): ABO ABR ACAN ACSF3 ACSM1 ADAM18 ADGRB2 ADSS1 AGA AGBL4 AHR AICDA AKR1C8 ANKH ANKRD44 ANO6 APBB2 APP ARHGEF17 ARHGEF28 ARK2C ARNT ARSB ASAP1 ATP11A ATP1A1 AUTS2 BMPER BORCS5 BSND BTBD2 C12orf56 C1QTNF1 C2CD2L C5 CABIN1 CACNA2D1 CALCOCO2 CALML6 CARD11 CCDC141 CCDC61 CCDC81 CCSER1 CDC123 CDH16 CDH23 CDH4 CDK2AP2 CDS2 CELSR1 CENPV CFL2 CHKA CHSY3 CLEC16A CLTCL1 CRACD CSMD2 CST9 CTNNA1 CYP19A1 DDR1 DDX24 DEAF1 DGCR2 DIDO1 DIO1 DLG2 DLGAP1 DLGAP2 DNAH6 DNMBP DPYSL5 EGFLAM EIF3L ELFN1 ELMO1 EPB41L2 ERBB4 ERI3 EYA2 FAM161B FAM53B FAM89B FERRY3 FGF18 FIGN FLOT1 FNTA GABBR1 GBE1 GLB1L2 GLS2 GNAL GNG12 GNGT2 GOLGA3 GPANK1 GPHA2 GPR108 GPX2 GRID1 GRM1 GSS GSTO2 GZMA HAPLN3 HIP1 HMCN1 HSPA12B HSPA5 HYI IDH3B IER3IP1 IGF2BP2 IL12RB1 IL17B IL21R INPP5A INS-IGF2 INSR IQSEC3 IRAG1 IRS1 ITGA6 ITK JCAD KCNAB1 KCNC2 KCND3 KCNIP1 KCNMA1 KCNU1 KCTD19 KIAA1549 KIF21A KIF26B KIF3A KIRREL3 KLHDC4 KRI1 LARGE2 LCE6A LEPR LIMK2 LINGO1 LMO7 LNX2 LONRF2 LPCAT2 LPO LRP2 LRPPRC MACROD1 MAD1L1 MAP3K7CL MAPK8IP3 MARK2 MCOLN2 MCU MED9 MEGF8 MERTK MFSD6 MINDY4 MMP2 MOXD1 MST1R MTCL1 MTUS2 MYO9A MYT1L NEDD4L NEK1 NEU4 NKAIN3 NOL4L NPAP1 NR2F2 OCLN OR9G4 OSBPL2 PARD3 PBRM1 PCDH9 PCSK6 PDE4D PDE9A PDLIM3 PHF12 PIK3CB PIK3R5 PKD1L2 PKMYT1 PLAG1 PLOD1 PLPP4 PMEPA1 PPP1CC PRDM16 PRDM6 PREX1 PRKAR1B PRKN PRSS35 PTDSS1 PTK2B PTPN14 PTPRN2 PXK RAB11FIP4 RABL6 RBM19 RBM26 REV3L RFX8 RFXANK RNF185 RNF8 RPS27 RPS6KA2 RPTOR RPUSD4 RRP12 RXFP1 RYR2 S1PR1 SACK1E SBK1 SBSPON SCAND3 SCCPDH SCN3A SCYL2 SDC2 SEC61G SEMA4G SERPINB5 SGCD SHANK2 SIRAL2 SLC17A4 SLC1A7 SLC25A40 SLC2A1 SLC35E2B SLC61A1 SLC7A4 SLCO5A1 SLIRP SMAD6 SMOC2 SRSF10 STAC STAG1 STAM2 STARD13 SYNPO2 SYVN1 TBX1 THAP3 TMEM181 TNFRSF8 TNFSF11 TRIM34 TRIM58 TRIP13 TRPM1 TRPM7 TSSC4 TTYH2 TULP3 TULP4 TVP23A UBR5 UGGT2 UHRF1 VIPR1 VWCE WDFY2 WDR49 WNT16 ZBTB46 ZBTB5 ZC2HC1B ZDHHC16 ZGLP1

Column: 13395_2023_326_MOESM2_ESM.xlsx-Tab_8-Unnamed_7
Genes (309): ABCC12 ABCF3 ABO ABR ACACA ACAN ACSS1 ADAMTS12 ADAMTS19 ADGRB2 ADSS1 AGBL1 AGBL4 AHR AKAP9 ANKH ANKLE1 ANKRD44 ANO6 APBB2 APP ARHGEF28 ARK2C ARRB1 ART5 ASAP1 ASAP2 ASIC2 ATP11A ATP5ME BICC1 BMPER BRD7 BTBD3 C12orf56 C1QL1 C1orf159 C1orf74 C2CD2L CACNA1G CACNA1H CALR CBX2 CCDC141 CCDC61 CCDC81 CCSER1 CDH16 CDH23 CDH4 CDHR3 CDK2AP2 CDKAL1 CDS2 CELSR1 CENATAC CENPV CEP19 CHSY3 CLEC16A CLTCL1 COG5 COL16A1 COL23A1 CRACD CSMD2 CSNK1A1 CTNNBL1 CYP19A1 DBNL DDX24 DGCR2 DLG2 DLGAP1 DNAH1 DNAH6 DNAJC22 DSCAM DUSP12 DUSP3 DUSP8 EEF1A2 EGFLAM EIF2AK4 EIF3L ENPP5 ENTPD4 EPB41L1 ERBB3 ERBB4 ERI3 ETNK2 EYA2 FAM20C FAM53B FAR1 FILIP1L FMN2 FNTA FOXH1 FOXK1 GABBR1 GAK GCLC GCSAML GDF6 GET3 GGA1 GLB1L2 GLI4 GLS2 GNAL GNG12 GOLGA3 GPANK1 GPR108 GPR68 GPX2 GSTO2 GZMA HARS1 HIPK3 HMCN1 HNRNPK HOXD10 HS6ST3 HSPA12B HTRA1 IGF2BP2 IHH IL12RB1 IL17B INPP4A INPP5A INSR IQSEC3 IRS1 ISM2 JCAD KCNAB1 KCNMA1 KCNU1 KCTD19 KIAA0319L KIAA1549 KIF13A KIF21A KIF25 KIF26B KIRREL3 KLHDC4 KRI1 LAMA5 LARP4B LENEP LEPR LIG3 LMO7 LPCAT2 LPO LRRC27 LZTR1 MACROD2 MAD1L1 MAP3K7CL MAPK8IP3 MCC MCOLN2 MCU MED9 MEGF8 MEIS1 MFSD6 MMP2 MOXD1 MPRIP MRPL23 MST1R MUC5B MYH13 NACC1 NCOA6 NDE1 NDFIP1 NEBL NEU4 NKAIN3 NOTCH1 NR2F2 NRROS OCLN OLFM3 OSBPL2 PARP4 PBRM1 PCLAF PDLIM3 PDLIM4 PECAM1 PHKB PIK3CB PLAG1 PLCH2 PLOD1 PLPP4 PLPPR4 PLVAP PPDPF PPFIBP2 PPP1CC PRKAB1 PRKAR1B PRKN PRRX1 PTGDR2 PTPN14 PTPRN2 PUS10 RAB11FIP4 RAD18 RBM19 RBPMS2 RECK RFX8 RNF185 RNF207 RNF8 RPL15 RPS27 RPS6KA2 RRP12 RTRAF RXFP1 RYR2 SACS SCAND3 SCCPDH SDC2 SEC14L1 SEC61G SEMA4G SERPINB5 SGCD SIRAL2 SLBP SLC13A2 SLC15A1 SLC17A4 SLC1A7 SLC25A21 SLC35F3 SLC5A8 SLC61A1 SLIRP SMOC2 SMPDL3A SNX24 SOCS1 SORBS2 SPDYE4 SPECC1 SRSF10 STAM2 SUGCT SYTL2 SYVN1 SZRD1 TACR2 TAF15 TBC1D14 TBX1 TCEA1 TERT TGFB2 THRB TLDC2 TMEM210 TNFSF11 TNRC6B TRIM34 TRIM66 TRIQK TRPM5 TSSC4 TTC7A TTYH2 TULP3 TULP4 TVP23A UBASH3A UBR5 UGGT2 USP45 UVRAG UXS1 VIPR1 VPS16 VWCE WNT16 WNT7B WRAP73 ZAP70 ZBTB38 ZDHHC16 ZGLP1 ZNF143 ZNF423 ZNF709 ZNF804A

Column: 13395_2023_326_MOESM2_ESM.xlsx-Tab_9-Unnamed_7
Genes (289): AACS ABCC12 ABCF3 ABO ABR ACACA ACSS1 ADAMTS12 ADAMTS19 ADCY5 ADSS1 AFAP1L2 AGBL1 AGBL4 AHR AKAP9 ANO6 APBB2 APP ARHGEF17 ARHGEF28 ARK2C ARL15 ART5 ASAP1 ASAP2 ATP11A ATP1A1 ATXN7L3 B3GAT1 B3GLCT BICC1 BLTP3A BMPER BRD7 BTBD3 C12orf56 C1orf159 C2CD2L C5 CACNA1G CACNA1H CALCOCO2 CALR CCDC141 CCDC61 CCDC81 CCDC82 CCSER1 CD151 CDH16 CDH20 CDH22 CDH23 CDH4 CDK2AP2 CDKAL1 CDS2 CELSR1 CENATAC CENPV CFAP90 CHMP5 CHSY3 CLEC16A CLPTM1L CLTCL1 COG5 COL16A1 CRACD CSNK1A1 CYP19A1 DBNL DDX23 DDX24 DGCR2 DGKH DIDO1 DLG2 DLGAP1 DNAH1 DNAH6 DNAJC22 DSCAM DUSP12 EGFLAM EIF3L ELFN1 ENTPD4 EPB41L1 EPHA10 ERBB4 ERI3 EYA2 FAM20C FAM241A FAM53B FAT1 FCRL3 FILIP1L FLT3 FNTA FOXP1 FSTL4 GABBR1 GAK GALE GCLC GET3 GGA1 GLB1L2 GLI2 GNAL GNAT3 GNG12 GOLGA3 GPANK1 GPR108 GPX2 GRM4 GZMA H1-7 HIPK3 HOXD10 HS6ST3 HTRA1 IER3 IGF2BP2 IHH IL12RB1 IL17B INPP5A INS-IGF2 IRS1 JCAD KAT2B KCNAB1 KCNIP1 KCNJ1 KCNMA1 KCNU1 KCTD19 KDM6B KIAA1549 KIF13A KIF21A KIF26B KIF3A KIRREL3 KLHDC10 KRI1 LENEP LEPR LIG3 LIMK2 LMO7 LPCAT2 LRP2 LRPPRC LRRC27 LRRC8E MACROD2 MAD1L1 MADD MAP3K7CL MAPK8IP3 MCU MECOM MED9 MEGF8 MEIS1 MFSD6 MMP2 MOXD1 MPRIP MRI1 MST1R MTUS2 MYH13 MYT1L NECTIN3 NEU4 NKAIN3 NOTCH1 NRROS OCLN OPCML OR9G4 OSBPL2 OTOF PBRM1 PDLIM3 PIK3CB PLAG1 PLCH2 PLEKHG6 PLOD1 POU2AF3 PPDPF PPFIBP2 PRKAB1 PRKAR1B PRKN PRSS35 PTGDR2 PTPN14 PTPRN2 PUS10 PXK RAB11FIP4 RAB3IL1 RBM19 RFX8 RFXANK RNF185 RNF44 RNF8 RPS27 RPS6KA2 RPTOR RPUSD4 RRP12 RXFP1 RYR2 SACS SAMD3 SCAND3 SCCPDH SDC2 SEC14L1 SEC61G SEMA4G SEMA5B SERPINB5 SGCD SGF29 SIRAL2 SLC17A4 SLC1A7 SLC25A21 SLC61A1 SLCO5A1 SLIRP SMOC2 SNX24 SOCS1 SORBS2 SOWAHB SPECC1 SRSF10 STAM2 SUGCT SYTL2 SYVN1 TAF15 TCEA1 TCFL5 TDRD5 TGFB2 THRB TNFAIP3 TNFSF11 TNRC6B TRIM34 TRIP11 TSHZ2 TSSC4 TTC7A TTYH2 TULP3 TULP4 UBASH3A UGGT2 USP45 UVRAG VIPR1 VPS45 VWCE WASF2 WDR49 ZBTB38 ZC3H18 ZDHHC16 ZFHX3 ZGLP1 ZNF423 ZNF621 ZNF804A ZRANB1

Column: 13395_2023_326_MOESM2_ESM.xlsx-Tab_13-Unnamed_7
Genes (308): AAK1 ABAT ABCA4 ABCG1 ACOT7 ACSL6 ADARB1 ADCYAP1 ADGRG6 ADH5 ADK AFDN AFG2A AGBL1 AGTR1 AIG1 ALKAL1 ALKBH2 AMACR AMY2B ANK3 ANKMY1 ANKRD34C ANO1 APBB2 APC ARHGAP8 ASAH1 ASB2 ASTN1 ATAD2 ATF7 ATL2 ATP10B ATP1A1 ATP5MG ATP8B4 B3GLCT BBOX1 BCL11B BICDL1 BIRC6 BMP7 BMPER BTBD3 BTBD9 C16orf78 C1orf226 C20orf141 CABCOCO1 CACNA1B CACNA1C CACNA1H CAMTA1 CANT1 CAPZB CARD11 CASP2 CCDC6 CCM2 CCND2 CCNL1 CD36 CELSR1 CFAP74 CFAP77 CHD9 CHST1 CLCN7 CLMP CMBL CNOT8 COG4 COG6 COL11A2 COL4A1 CPQ CTNND2 CYP4F22 DAB1 DDX1 DENND5B DISC1 DLGAP1 DLK1 DMRT1 DMRTC2 DNAH11 DNAJC7 DNASE1L3 DNMT3A DOCK6 DOP1A DPM2 DTL DTNBP1 DUOX1 ELAPOR1 EPAS1 EPB41L2 EPHB1 ERI3 ERMAP ERMN ESRRG EXT1 F11R FAM167A FAM3B FANCM FBXL16 FER FER1L6 FILIP1L FNTB FOLR2 FOXP1 GGNBP2 GNAS GNG12 GNG7 GPATCH1 GPR132 GPR68 GPX5 GRIK4 GRK3 GSN GTF2H1 GTF2H4 HERPUD1 HIBADH HJURP HMCN1 HOMEZ HOXC4 HOXD1 IL17RB IL2 INPP4B INPP5A IQGAP2 IQSEC3 IRS2 IRX6 JAK3 JHY KALRN KCNJ15 KCNJ16 KCNK9 KCNQ2 KCNS2 KDM4B KIRREL3 KLHL24 KRT1 LARP7 LGALS3 LONRF2 LOXHD1 LTBP4 M6PR MAGI2 MAJIN MAN1C1 MAP4K4 MAPDA MCM7 MCM9 MCPH1 MED13L MEF2C MEGF11 MEGF8 METAP1 MGAT4C MLXIP MMP9 MNAT1 MTF1 MTFP1 MTHFD2L MTRR MUC20 MUC21 MUC6 MVB12B MYO9B NAA25 NALF1 NDE1 NDUFAF7 NDUFS6 NEFH NEMP2 NF1 NFATC1 NKD1 NOBOX NOC3L NOM1 NRIP1 NRXN2 NRXN3 NUDCD1 OLFM2 OSBP2 OSBPL5 PAX5 PCDHGA4 PCP2 PDE4B PDPR PEX10 PHF10 PHF21B PHLPP1 PIGV PIP5K1C PKNOX1 PLD1 PLK5 PLXNA1 PLXNC1 POLR1B PPIL6 PPP1R2 PPP4R4 PRKCB PRR22 PSMB8 PTPRF PTPRN2 PXMP2 RAB31 RAB3IP RASEF RGL2 RIMS2 RPS19BP1 SARDH SCN11A SDK2 SEC23A SEMA4G SH2D4B SLC22A23 SLC25A17 SLC26A1 SLC27A1 SLC35D2 SLC39A11 SLC39A7 SLC6A11 SLIT3 SMC2 SMIM20 SPATA16 SPDYE4 SREBF2 ST18 ST3GAL5 STARD9 SULT1C3 SYNM TACR2 TANC1 TAX1BP1 TBX5 TCF7L1 TFAP4 THSD4 TM2D3 TMEM131L TMEM14C TMEM178A TMEM209 TMEM250 TNFAIP3 TNFRSF8 TOM1L2 TRABD2B TRIM11 TRIM54 TRIM7 TRIP12 TSNARE1 TSPAN18 TSPEAR TTYH3 UBAC2 UBASH3B UBE2G1 USP50 UTP25 VIL1 VIPR1 WDR45B ZBTB24 ZBTB46 ZDHHC4 ZFYVE28 ZNF195 ZNF212 ZNF441 ZNF577 ZWILCH

Column: 13395_2023_326_MOESM2_ESM.xlsx-Tab_15-Unnamed_7
Genes (298): ABAT ABCA4 ABCG1 ACOT7 ADARB1 ADCYAP1 ADGRE5 ADGRG6 ADH5 ADHFE1 AFDN AFG2A AGMO AIG1 ALKBH2 AMY2B ANK3 ANKMY1 ANKRD34C ANKUB1 ANO1 APBB2 APC ARHGAP15 ARMC9 ASB2 ASTN1 ATAD2 ATP1A1 ATP5MG ATP8B4 AXIN1 B3GLCT BCL11B BICDL1 BIRC6 BMP7 BMPER BORCS5 BTBD3 C16orf78 C1orf226 C20orf141 C2CD5 CAB39L CABCOCO1 CACNA1H CANT1 CAPRIN1 CAPZB CARD11 CASP2 CBX5 CCDC6 CCM2 CCND2 CCNL1 CD36 CDH4 CELSR1 CFAP74 CFAP77 CHD9 CHST1 CLCN7 CMA1 CMIP CNGA3 COG6 COL4A1 CRELD1 CRIPT CRYGD CTNND2 DAB1 DDX1 DEF8 DENND5B DIP2C DISC1 DLGAP1 DLK1 DMRT1 DMRTC2 DNAH11 DNAJC7 DNMT3A DOCK6 DPM2 DTL DTNBP1 DUOX1 EHMT1 EPAS1 EPB41L2 EPHB1 ERI3 ERMN ESRRG EXT1 F11R FABP5 FAM167A FAM3B FANCM FBXL16 FBXL7 FER FER1L6 FNTB FOLR2 FOXP1 FRMD4A GABBR1 GALNT2 GALNT9 GCKR GNAS GNG12 GNG7 GPATCH1 GPR132 GPR68 GPX5 GRIK4 GSN GTF2H1 GTF2H4 GUCA1A HIBADH HIGD1A HJURP HMBOX1 HMCN1 HOXC4 HOXD1 HSPA12A IKZF4 IL17RB INPP4B INPP5A IQGAP2 JAK3 KALRN KAT2B KCNJ15 KCNJ16 KCNK9 KCNQ2 KCNS2 KDM4B KIRREL3 KRT1 LGALS3 LONRF2 LRRC27 LRRK1 LTF M6PR MACROD2 MAGI2 MAN1C1 MAPDA MCM7 MCM9 MCPH1 MED13L MEF2C MEGF8 MKRN3 MLXIP MMEL1 MMP9 MNAT1 MTA1 MTF1 MTFP1 MTHFD2L MTRR MUC20 MUC21 MVB12B MYO9B MYPOP NAA25 NDE1 NDST1 NDUFS6 NEFH NEMF NF1 NFATC1 NOBOX NOC3L NRIP1 NRXN2 NRXN3 NTRK3 NXN OSBPL5 PCDHGA4 PCP2 PEX10 PHF10 PHF21B PHLDB3 PHLPP1 PIGV PIP5K1C PKD2 PKNOX1 PLD1 PLK5 PLPP1 PLXNA1 POLR1B PPIG PPIL6 PPP1R2 PPP2R2C PPP4R4 PRKCB PRR22 PTPA PTPRN2 PXMP2 RAB20 RAB31 RAB3IP RANBP10 RGL2 RIMS2 RPH3AL RPS19BP1 SARDH SCN11A SDK2 SEC23A SEMA3F SEMA4G SESN3 SGCD SH2D4B SIRPD SLC22A23 SLC25A17 SLC27A1 SLC39A11 SLC39A7 SLC6A11 SLIT3 SMC2 SMIM20 SNRPA1 SPATA16 SPRED2 SREBF2 SRRM2 SRSF4 ST18 ST3GAL5 SULT1C3 SYNM TACR2 TAF7 TANC1 TBX5 TCF7L1 TCTN3 TFAP4 TG TIPE1 TM2D3 TMEM131L TMEM14C TMEM178A TMEM250 TOM1L2 TRABD2B TRAPPC12 TRIM11 TRIM7 TRIP12 TSNARE1 TSPEAR TTYH3 UBAC2 USP50 WDR25 XAB2 XPR1 ZBTB24 ZFYVE28 ZNF195 ZNF212 ZNF441 ZNF577 ZWILCH

Column: 13395_2023_326_MOESM2_ESM.xlsx-Tab_16-Unnamed_7
Genes (286): ABCA4 ADGRE5 ADGRG6 ADH5 ADK AFDN AGBL1 AIG1 ALKBH2 AMY2B ANK3 ANKMY1 ANO1 ANO2 APBB2 APC ARHGEF25 ARHGEF4 ARK2C ARNT2 ASAH1 ASB2 ASTN1 ATAD2 ATF7 ATL2 AXIN1 B3GLCT BCL11B BICDL1 BID BIRC6 BMP7 BMPER BORCS5 BTBD3 C1orf226 C20orf141 C2CD5 CAB39L CACNA1C CACNA1H CARD11 CBL CCDC152 CCDC6 CCM2 CCNJL CCNL1 CD36 CDH4 CDK11B CELSR1 CEP85L CFAP74 CFAP77 CHD9 CLCN7 CNRIP1 COL11A2 CRELD1 CRYGD CUX1 CYP4F22 CYRIB DAB1 DENND5B DHX8 DIP2C DISC1 DLGAP1 DLK1 DMRT1 DMRTC2 DNAJC7 DNASE1L3 DNMT3A DOCK6 DTNBP1 DTX3 DUOX1 EMC10 ENPP7 EPAS1 EPB41L2 EPHB1 ERI3 F11R FAM167A FAM3B FBXL16 FBXO34 FER1L6 FGD5 FHIT FOXP1 FRAS1 FRMD4A GALNT9 GGA2 GNAS GNG7 GNS GPATCH1 GPR68 GRIK4 GSN HJURP HMBOX1 HMCN1 HOXC4 HOXD1 IDH2 IKZF4 IL2 INPP4B INPP5A IQGAP2 IRS2 IRX6 JAK3 KALRN KAT6B KATNBL1 KBTBD2 KCNJ12 KCNQ2 KCNU1 KDM4B KIAA1671 KIF1C KIF26B KLF13 KMT5B KNDC1 KNSTRN KRT1 KRTAP10-11 LGALS3 LIMCH1 LIN28B LMF1 LONRF2 LRPAP1 LRRK1 LTF MACROD2 MAGI2 MAN1C1 MARF1 MAST3 MCM9 MEF2C MEGF8 MGMT MINDY4 MLXIP MME MTCH2 MTFP1 MTHFD2L MTMR10 MTRR MUC20 MVB12B MYG1 MYL7 MYO9B NAA25 NDE1 NDST1 NDUFS6 NF1 NFATC1 NKD1 NOBOX NOC3L NRGN NRIP1 NRXN2 NTRK3 OR1B1 OR7A17 P4HTM PAPPA2 PARP15 PCDHGA4 PDE1A PDPR PEX5L PHF10 PHF21B PHLDB3 PIGV PKNOX1 PLD1 PLEKHG3 PLEKHG5 PLK5 PLXNA1 POFUT2 POLR1B PPIG PPIL6 PPM1H PPP1R2 PPP2R2C PPP2R5C PTDSS2 PTPA PTPRN2 PWWP2B PXDC1 RAB31 RAB3IP RADIL RANBP10 RNASE1 RNF151 RPH3AL RPS19BP1 RUFY4 SARDH SDK2 SEC23A SERPINB6 SGCD SH3TC1 SIRPD SIX1 SLC12A4 SLC22A23 SLC25A17 SLC27A1 SLC29A3 SLC39A11 SLC39A7 SLC68A1 SMARCB1 SMIM20 SNRPA1 SNTG2 SPATA16 SPI1 SPRED2 SREBF2 ST18 SUSD6 SYNM TAF7 TAFA5 TANC1 TBX5 TCF7L1 TCTN3 TM2D3 TMEM132D TMEM14C TMEM178A TMEM250 TRAF3 TRAP1 TRAPPC12 TRIM11 TRIM7 TRIP12 TRMT9B TRPM6 TSNARE1 TSPAN3 TTYH3 TYSND1 UBE2G1 UBR3 USP50 XAB2 ZFYVE28 ZNF195 ZNF212 ZNF415 ZNF441 ZNF557 ZNF577 ZNF654 ZNF7 ZWILCH

Column: 13395_2023_326_MOESM2_ESM.xlsx-Tab_17-Unnamed_7
Genes (319): AAK1 ABAT ABCA4 ABCG1 ACOT7 ADARB1 ADCYAP1 ADGRE5 ADGRG6 ADH5 ADK AFDN AFG2A AGBL1 AIG1 ALKAL1 ALKBH2 AMY2B ANK3 ANKMY1 ANO1 ANO10 APBA2 APBB2 APC ARHGAP8 ASB2 ASTN1 ATAD2 ATF7 ATL2 ATP10B ATP1A1 ATP5MG ATP8B4 ATXN1 ATXN7L1 AXIN1 BCL11B BICDL1 BMP7 BMPER BTBD3 BTBD9 C16orf54 C1orf226 C20orf141 CABCOCO1 CACNA1C CACNA1H CAMTA1 CANT1 CAPZB CARD11 CARD14 CASP2 CCDC6 CCM2 CCND2 CCNL1 CD36 CELSR1 CENPF CENPP CFAP74 CHD9 CHST1 CLCN7 CLMP CNOT8 COL11A2 COPS7B CTNND2 CUL5 DAB1 DDX1 DISC1 DLGAP1 DLK1 DMRT1 DMRTC2 DNMT3A DOCK6 DOP1A DPM2 DTNBP1 DTX4 DUOX1 ELAPOR1 EPAS1 EPB41L2 EPHA6 EPHB1 EPHB2 ERI3 ERMAP ERMN ESRRG EXT1 F11R FAM167A FAM3B FANCM FBXL16 FBXO11 FER FER1L6 FNTB FOXP1 FRAS1 FUT9 GARRE1 GGNBP2 GMDS GNAS GNG12 GNG7 GPATCH1 GPR132 GPR68 GPX5 GRIK4 GRK3 GSN HAP1 HAPSTR1 HERPUD1 HIBADH HJURP HMCN1 HOXC4 HOXD1 IDH2 INPP4B IQGAP2 IQSEC3 IRS2 IRX6 ITGA6 JAK1 JAK3 JHY KALRN KCNJ15 KCNJ16 KCNK9 KCNQ2 KCNS2 KDM4B KIRREL3 KLHL24 KRT1 LARP7 LGALS2 LGALS3 LHX5 LMF1 LONRF2 LPAR2 LTBP4 LZTR1 M6PR MAGI2 MAJIN MALRD1 MAN1C1 MAPDA MCM7 MCM9 MCPH1 MED13L MEF2C MEGF8 METAP1 MGAT4C MLXIP MNAT1 MTF1 MTFP1 MTHFD2L MTRR MUC20 MUC6 MVB12B MYO9B NAA25 NALF1 NDE1 NDUFS6 NEFH NEMP2 NF1 NFATC1 NFATC3 NOBOX NRIP1 NRXN2 NRXN3 NUDCD1 OLFM2 ORMDL3 OSBPL5 PARD3 PARD6G PAX3 PAX5 PCCB PCDHGA4 PDE4B PDPR PDSS1 PEX10 PEX5L PHF10 PHF21B PHLDB3 PHLPP1 PIGV PIP5K1C PKD2L2 PKNOX1 PLA2G6 PLD1 PLEKHG3 PLK5 PLPP1 PLXNC1 POLR1B POU2F3 PPIL6 PPP1R2 PPP2R2C PPP4R4 PRR22 PSORS1C1 PTPRJ PTPRN2 PXMP2 RAB31 RAB3IP REPS1 RGL2 RHOH RIMS2 RPE65 RPH3AL RPS19BP1 RTRAF RUNX3 SARDH SCMH1 SCN11A SCRIB SDK2 SEC23A SERPINA12 SH2D4B SH3RF3 SHISA7 SLC22A23 SLC25A17 SLC27A1 SLC35D2 SLC39A11 SLC39A7 SLC7A8 SLIT3 SMC2 SNTG2 SPAG6 SPATA16 SPDYE4 SPMIP2 SREBF2 SRRM2 ST18 ST3GAL4 ST3GAL5 STN1 SULT1C3 SYNE2 SYNM TACR2 TANC1 TAX1BP1 TBX5 TCF7L1 TDRD10 TFAP4 THSD4 TM2D3 TMEM131L TMEM14C TMEM178A TMEM250 TNFRSF8 TOM1L2 TRIM54 TRIM7 TRIP12 TSNARE1 TSPEAR TTN TTYH3 UBASH3B UNKL USP50 VIL1 VIPR1 WDR33 ZBTB24 ZBTB46 ZFHX3 ZFYVE28 ZNF195 ZNF441 ZNF577 ZNF646 ZWILCH

Column: 13395_2023_326_MOESM2_ESM.xlsx-Tab_18-Unnamed_7
Genes (310): ABAT ABCA4 ABCG1 ACKR3 ACOT7 ADARB1 ADCYAP1 ADGRG6 ADH5 ADK AFDN AFG2A AGMO AIG1 AMACR AMY2B ANK3 ANKMY1 ANKRD34C ANXA6 APBB2 APC ARHGAP21 ARHGAP23 ARHGAP8 ASB2 ASTN1 ATAD2 ATF7 ATL2 ATP10B ATP1A1 ATP5MG ATP5PD ATP8B4 ATXN7L1 B3GLCT B4GALNT4 BICDL1 BIRC6 BMP7 BMPER BORCS5 BPNT2 BTBD3 BTBD9 C16orf78 C1orf226 C20orf141 CABCOCO1 CACNA1C CACNA1H CACNB2 CANT1 CARD11 CASP2 CCDC6 CCM2 CCNL1 CCSER1 CD36 CDH23 CDH4 CELSR1 CENPF CES3 CFAP74 CFAP77 CFTR CHD9 CHRNG CLCN7 CLMP CMPK2 CNOT8 COG6 COL4A1 CPQ CTNND2 DAB1 DAPK3 DDX1 DISC1 DLGAP1 DLGAP5 DLK1 DMRT1 DNASE1L3 DNMT3A DOCK6 DSE DSG1 DTNBP1 DUOX1 EEF1A2 ELAPOR1 ENPP7 EPAS1 EPB41L2 EPHB1 ERI3 ERMAP ERMN EXT1 F11R FAM167A FAM3B FBXL16 FDFT1 FER1L6 FILIP1L FNTB FOLR2 FOXI2 FOXP1 FXN GABBR1 GALNT9 GGNBP2 GNAS GNG12 GNG7 GNG8 GPATCH1 GPR132 GPR68 GPX5 GRIK4 GRK3 GSN GTF2IRD1 GULP1 HERPUD1 HJURP HMCN1 HOMEZ HOXC4 HOXD1 HSPA12A IFT172 IL2 IL6 INPP4B IQGAP2 IRS2 JAK3 KALRN KATNIP KCNJ15 KCNJ16 KCNK12 KCNQ2 KCNS2 KCNU1 KDM4B KIRREL3 KLHL24 KRT1 LARP7 LONRF2 LRRK1 LTBP4 LZTR1 M6PR MAGI2 MAJIN MAN1C1 MAPDA MCM7 MCPH1 MED13L MEF2C MEGF11 MEGF8 METAP1 MLXIP MMP9 MNAT1 MT1B MTF1 MTFP1 MTHFD2L MTMR7 MTRR MUC20 MUC21 MUC6 MVB12B MYO9B NAA25 NCAPD2 NDE1 NDUFAF7 NEFH NF1 NFATC1 NKD1 NOBOX NOC3L NOM1 NRIP1 NRXN2 NRXN3 NTRK3 NUDCD1 OCA2 OSBP2 OSBPL5 PARD3 PAX5 PCBP3 PCDHGA4 PCP2 PDE4B PDPR PHF10 PHF21B PIGV PKNOX1 PLD1 PLEKHG3 PLK5 PLPP1 PLPPR3 PLXNA1 POLR1B PPIL6 PPP1R2 PPP2R2C PPP4R4 PSMB8 PTPRF PTPRJ PXMP2 RAB3IP REPS1 RGL2 RIMS2 RPL27A RPS19BP1 RUNX3 SARDH SCMH1 SDK2 SEC23A SEMA4G SEMA6D SERPINA12 SIX1 SLC16A10 SLC22A23 SLC25A17 SLC27A1 SLC35D2 SLC39A11 SLC39A7 SLC48A1 SLC6A11 SLCO1A2 SLIT3 SMARCA2 SMC2 SPATA16 SPDYE4 SPRED2 SREBF2 ST18 ST3GAL1 STN1 SULT1C3 SYNE2 SYNM SYT12 TACR2 TANC1 TBC1D10C TBCD TBX5 TCF7L1 TFAP4 TM2D3 TMEM131L TMEM14C TMEM178A TMEM250 TNFAIP3 TRABD2B TRAPPC12 TRIM11 TRIM54 TRIM7 TRIP12 TSNARE1 TSPEAR TTC39A TTYH3 USP50 VIL1 VIPR1 WDR45B ZBTB22 ZCCHC14 ZDHHC4 ZFYVE28 ZNF195 ZNF212 ZNF441 ZNF577 ZNF638 ZWILCH

Column: 13395_2023_326_MOESM2_ESM.xlsx-Tab_25-Unnamed_12
Genes (9): ANKMY1 APBB2 CCDC152 EBF1 FAM167A FRMD4A PWWP2B RASEF SHROOM3

Column: 13395_2023_326_MOESM2_ESM.xlsx-Tab_30-Unnamed_12
Genes (15): ANKMY1 APBB2 ARHGEF7 CCDC152 CRELD1 EBF1 FAM167A FMN2 FRMD4A MAP1LC3A NDST1 NFATC1 PWWP2B RANBP10 SHROOM3

Column: 13395_2023_326_MOESM2_ESM.xlsx-Tab_31-Unnamed_12; 13395_2023_326_MOESM2_ESM.xlsx-Tab_32-Unnamed_12
Genes (5): ANKMY1 CCDC152 CFAP74 FAM167A TMEM250

Column: 13395_2023_326_MOESM2_ESM.xlsx-Tab_33-Unnamed_12
Genes (12): ANKMY1 ARHGEF7 CCDC152 CRELD1 DISP3 FAM167A FRMD4A GABBR1 PACSIN1 PTDSS1 PWWP2B RANBP10
